Paper: PMC8537850
Gene lists read by software from the paper's tables and supplementary files (Rummagene). Names were converted to human gene symbols, whatever the organism studied; row order is not kept.

Column: molecules-26-06149.nxml--Gene
Caption: synthesis of cholesterol and that are related to the signaling path of the SREBPs (**Table 1**)  Genes involved in the hepatic-steatosis induced by olanzapine and the protective effect of Maqui anthocyanins in HepG2 cellsACSS2INSIG1MVDLSSTM7SF2DHCR7FASN
Genes (7): ACSS2, DHCR7, FASN, INSIG1, LSS, MVD, TM7SF2
